Source: Rummagene, which extracts columns of genes from supplementary tables. Genes are given as human symbols even where the study used another organism, and not in the table's order.

Genes (25): ACD, AGO4, ATP6V0A1, ATP6V0D1, C1R, CLCN7, CRY1, CSTB, CTSA, EEIG1, GRN, GSTO1, GTF2H1, HES1, HEXA, LRRC8B, NUFIP1, RAB17, SEMA3D, SLC19A2, SLC25A16, SNAI2, TMEM80, TNFAIP3, VEGFA
Column: srep45076-s3.xls-Sheet1-Supplementary_Table_1_Transcripts_significantly_affected_both_after_1-week_and_after_4-week_of_50nM_rotenone_treatment_GSE35642
Caption: Supplementary Table 2

Genes (418): ABCA2, ABCA3, ABCA5, ABCB9, ABCC10, ACP2, ACP3, ACP5, ADA, ADA2, ADAM8, ADRB2, AGA, AHNAK, ALDOB, ANKFY1, ANKRD27, ANPEP, ANXA11, AP1B1, AP1G1, AP1M1, AP1M2, AP1S1, AP1S2, AP1S3, AP3B1, AP3B2, AP3D1, AP3M1, AP3M2, AP3S1, AP3S2, AP4B1, AP4E1, AP4M1, AP4S1, AQP2, ARF1, ARL8A, ARL8B, ARRB1, ARSA, ARSB, ARSD, ARSG, ASAH1, ASS1, ATP11A, ATP11C, ATP13A2, ATP6AP1, ATP6V0A1, ATP6V0A2, ATP6V0A4, ATP6V0B, ATP6V0C, ATP6V0D1, ATP6V0D2, ATP6V1A, ATP6V1B1, ATP6V1B2, ATP6V1C1, ATP6V1C2, ATP6V1D, ATP6V1E1, ATP6V1F, ATP6V1G1, ATP6V1H, AZU1, BCL10, BLOC1S1, BTD, CAT, CCKAR, CCZ1, CD164, CD1B, CD1D, CD1E, CD63, CD74, CHID1, CHIT1, CLCN5, CLCN6, CLCN7, CLN3, CLN5, CLTA, CLTB, CLTC, CLTCL1, CLU, COL6A1, CP, CPVL, CREG1, CST3, CST7, CTBS, CTNS, CTSA, CTSB, CTSC, CTSD, CTSE, CTSF, CTSG, CTSH, CTSK, CTSO, CTSS, CTSW, CTSZ, CUBN, CXCR2, DAGLB, DEPDC5, DNAJC13, DNAJC5, DNAJC6, DNASE1, DNASE2, DNASE2B, DNM2, DOC2A, DPP4, DPP7, DRAM1, DRAM2, ECE1, EGF, ELANE, ENPEP, ENPP1, ENTPD4, EPDR1, FGFR3, FLOT1, FLOT2, FNBP1, FUCA1, FUCA2, GAA, GABARAP, GALC, GALNS, GBA1, GC, GDAP2, GGA1, GGA2, GGA3, GGH, GJA1, GLA, GLB1, GLMP, GM2A, GNA11, GNAI1, GNAI2, GNAI3, GNAQ, GNB1, GNB2, GNB4, GNPTAB, GNPTG, GNS, GOT1, GPC3, GPLD1, GPR137, GPR137B, GPR143, GRN, GUSB, HEXA, HEXB, HGSNAT, HLA-DMA, HLA-DMB, HLA-DOA, HLA-DOB, HLA-DPA1, HLA-DPB1, HLA-DQA1, HLA-DQA2, HLA-DQB1, HLA-DQB2, HLA-DRA, HLA-DRB1, HLA-DRB5, HPS1, HPS4, HPSE, HSPA8, HYAL1, HYAL2, HYAL3, IDS, IDUA, IFI30, IGF2R, IL4I1, ITM2C, KCNE1, KCNE2, LAMP1, LAMP2, LAMP3, LAMTOR1, LAMTOR2, LAPTM4A, LAPTM4B, LAPTM5, LDLR, LGMN, LHCGR, LIPA, LITAF, LMBRD1, LNPEP, LRBA, LRP1, LRP2, M6PR, MAN2B1, MAN2B2, MANBA, MARCHF1, MARCHF2, MARCHF3, MARCHF8, MARCHF9, MCOLN1, MCOLN2, MCOLN3, MFSD1, MFSD8, MIOS, MMD, MON1B, MPO, MTOR, MYL11, MYO7A, NAAA, NAGA, NAGLU, NAGPA, NAPA, NAPG, NAPSA, NBR1, NCSTN, NEU1, NEU4, NPC1, NPC2, NPPA, NSF, OCA2, OSTM1, P2RX4, P2RY2, PCSK9, PCYOX1, PEBP4, PGAP6, PI4K2A, PIP4P1, PIP4P2, PLA2G15, PLA2G4F, PLBD1, PLBD2, PLD1, PLD3, PLEKHF1, PLOD1, PNPLA7, PON2, PPT1, PPT2, PRCP, PRDX6, PRF1, PRTN3, PSAP, PSAPL1, PSEN1, PSEN2, PTGDS, RAB14, RAB27A, RAB2A, RAB5C, RAB7A, RAB7B, RAB9A, RAMP2, RAMP3, RDH14, RILP, RMC1, RNASE1, RNASE2, RNASE6, RNASET2, RNF13, RNF152, RPTOR, RRAGA, RRAGB, RRAGC, RRAGD, RUBCN, SCARB1, SCARB2, SCPEP1, SERINC2, SFTPB, SFTPD, SGSH, SH3GL2, SIAE, SIDT2, SLC11A1, SLC11A2, SLC12A4, SLC15A3, SLC15A4, SLC17A5, SLC26A11, SLC29A3, SLC2A13, SLC2A8, SLC30A2, SLC36A1, SLC37A3, SLC44A2, SLC48A1, SMCR8, SMPD1, SMPD4, SMPDL3A, SNAP23, SNX16, SORT1, SPACA3, SPG11, SPHK2, SPNS1, SPPL2A, SRGN, STARD3, STARD3NL, STS, STX3, STX7, STXBP2, SUMF1, TCIRG1, TIAL1, TLR3, TLR7, TLR9, TM9SF1, TMBIM1, TMEM127, TMEM175, TMEM192, TMEM63A, TMEM74, TMEM9, TMEM92, TMEM97, TOM1L1, TPCN1, TPCN2, TPP1, TRIM23, TRIP10, TSPAN1, TSPAN8, TXNDC5, TYR, UBA52, UNC13D, UNC93B1, USP4, USP5, USP6, UVRAG, VAMP4, VAMP7, VASN, VMA21, VMA22, VPS11, VPS16, VPS18, VPS33A, VPS33B, VPS35, VPS36, VPS39, VPS41, VPS4B, WDR11, WDR41, WDR48, ZFYVE26, ZNRF1, ZNRF2
Column: srep45076-s2.xls-results_6-Associated_Gene_Name
Caption: Supplementary Table 1

Paper: PMC5366864
